Gene lists read by software from the paper's tables and supplementary files (Rummagene). Names were converted to human gene symbols, whatever the organism studied; row order is not kept.

Genes (1874): PRDX5, MSX2, MYC, TPM3, USP14, CTNNB1, GNAS, CCL20, FBXO32, CDK2AP1, TNFAIP6, LIF, CEBPA, PTTG1, FOXL2, IKBKB, NCOA4, LEP, ANK3, AHR, PAX5, PRAG1, AGTR1, BCAP31, MAPK1, ADAMTS5, IL24, SRA1, FOXO1, IL18, AKR1B1, LIN28A, STUB1, RASSF1, MFN1, FOXP4, SCD, TOR1AIP1, IFNB1, NOSTRIN, SYVN1, FGF18, WWC1, FHL2, ITGAV, PALMD, NELFB, HAND2, BMP6, PSEN1, AGTRAP, TIMP2, WDR11, ELF4, SPHK1, PTH, GATA1, CDH3, HDAC1, CGA, AMBRA1, GCG, LYL1, ZNF451, DMRT1, LAMB1, SIN3B, TRADD, SOX11, SFPQ, ZNF100, BCL2, CDX2, SOST, DDB1, IL15, PTGS2, METTL3, F2, SNAI1, NGFR, YWHAG, RPL13A, TNFSF13B, PNPLA2, WNT5A, SFN, SERPINA3, IKZF1, THBS2, SLC29A1, E2F2, STK24, CXCL5, TRPC4AP, STX2, KCNJ10, PECAM1, ACVRL1, EED, ADAM12, NKX2-3, APC, SLC30A7, PPP1CA, FOXF1, CXCL8, KDM2B, CR1L, SOX10, LTBP4, TFAP4, HOXA7, HNRNPU, CKS1B, HNRNPK, MBD3, APBA1, CCNE1, DDR1, GSTM5, TNF, BMP2, KMT2E, NR2F1, OR51E2, BTK, ITGB3, C9, APBB1, ITGA4, ITGB4, HOXA3, SS18, GDF11, PRR11, JAG2, CCND3, FGFR2, PROCR, LTBR, SIRT3, MECOM, BSCL2, BLACAT1, MYCBP, ITGA9, TFAP2B, RLN2, GNL3, DACT3, CUL1, RUNX3, MEF2D, MMP11, FZD8, HECTD2, FURIN, TIA1, IL33, NR3C1, GPC1, SPARC, TGFBR1, SMPD3, NR1I3, F3, NAB2, YBX1, ITGAL, PCDH11Y, FLT3LG, MAP2K3, BOK, CYBB, HDAC3, INHBA, IDH1, BRD2, PPP1R13L, FANCC, KLF17, MSI2, MKNK1, FAT1, GPRC5A, PIK3CG, KLF15, NRF1, LDLR, LAS1L, CHFR, HSPA9, RORA, MAPK7, C5, TGFA, KDR, LOXL2, NPM1, ITGB6, CCR2, MYD88, SMAD4, UGDH, PML, HMGB2, ROR2, HDAC2, PSMB11, WDR5, CDC6, ADAMTS18, HCAR2, TBP, NFKB2, LRAT, GFI1, AKIP1, ERFE, TBX5, BPIFB1, INHA, TENM1, CCN3, MEX3A, ATXN1, HOXD9, HOXC6, ERO1A, PLCB1, APH1A, GATA6, DEPTOR, RBPJ, MCPH1, SCARB1, DYNC2LI1, SUMO3, GNA14, GNL1, CORO6, LAMA5, GPI, ASNS, CISH, MACROH2A1, ARNT2, WNT1, COPS5, CTNND1, FLCN, LAPTM4B, SLC12A6, SLC12A3, ZEB2, GSK3B, JUP, EPAS1, F2RL1, GDNF, LDB1, NFATC3, GABPB1, FBP1, COL18A1, MRTFA, ABCA1, AIP, CYP2E1, CCN5, NAP1L1, SENP7, BATF, ZMPSTE24, IL7, CYP1A2, PAX8, GSR, CCL2, SLC15A4, IGF2BP1, ZFP36, NEK10, NDUFA13, CPEB1, ZBTB16, IREB2, GATA3, NFAT5, RET, COL6A3, TGFBR2, NOX1, KSR1, KL, LASP1, AR, NREP, FABP3, COL9A1, ESRP1, EIF3E, CIITA, MYB, POU2AF1, FLT1, GLRX, DDX20, TUBB4A, UBA2, DHH, ALDH1A2, CTSG, FN1, PROC, INS, SCUBE3, KLF4, MMP9, IL1RN, RAD21, FBXL20, SMURF2, THRB, ATG7, UXT, ERBB2, TOX, AKAP1, SIM1, SMARCE1, CEBPB, TEK, E2F5, EEF1A1, ID4, NR2E1, AQP5, RIPK1, TUSC3, ANXA1, CAPN3, SIRT6, ITGA11, SEMA3C, EGR3, POSTN, FAAH, ALB, DLX1, APOC1, FOXO4, IFNA2, TREM2, MKI67, PPARGC1A, IGF2R, TOB1, FES, CRP, PGAM2, TFRC, IGF2, BAG1, NSD2, HMOX1, C5AR1, PPP3R1, DSPP, ESR1, ITGA6, SOX17, IL6, MTBP, SMAD5, HDAC4, SLC2A3, COL5A1, LIPE, IDO1, PLP2, DUOXA1, IGFBP2, CDC25B, APOA1, ID3, FAIM, CCNK, BIRC6, NTRK2, SIX2, AMELX, IL1A, SUV39H1, CLK3, RXRA, BIN1, POLR2A, SMPX, CHUK, TREM1, RBP4, EIF2AK4, EBF1, HNRNPAB, CLDN7, ATP2B2, GMNN, SCT, FGF21, USP1, MEIS2, PROP1, CX3CR1, ETV2, NR4A3, S100A4, TNFRSF9, CSDE1, MIEF2, HLTF, IL1R1, BDKRB2, PRMT1, JAK2, SMOC2, PDCD4, PRKCD, ZMYND10, HTT, DLX4, S1PR4, GRHL2, NELFA, GATA4, PRDM5, ADRA1A, FOXA1, CDK2, CHD7, DRC2, SULF2, PTPN1, CHCHD10, TCF12, LEF1, VASP, IFI16, POLG, S100A8, CUL7, PTGS1, ARNT, TUT1, DUSP10, RUNX2, ID2, CX3CL1, FADD, ELP1, EXOC3L1, FOXO3, EFNA5, ZNF429, SREBF1, PSEN2, PTPN3, TRAP1, KRIT1, YTHDF1, FZD5, SOX1, MAML1, POU2F1, PHF12, CEL, CD40, IFRD1, TFAP2A, CSNK1E, MGAT3, SOCS1, NPC1, ACVR1C, BCO2, APEX1, ZNF24, KLK4, TP53, PRKCE, MAFB, PCLAF, ERBB4, KITLG, SMARCB1, NEDD4, GLB1, NCOR2, NEURL1, DKC1, HUWE1, PXDN, GDF9, SLC47A1, RNF5, IL32, PPM1A, CEBPE, NFATC2, SRSF3, TICAM1, NQO1, WDR4, H3C14, EDAR, EPHB4, RPL23A, BMP10, IKBKE, SBDS, ABL1, HES1, MYO1B, PPP5C, ESR2, KDM4B, OTX2, CDK1, TGFBI, OCLN, PLCG1, KLF6, USP7, ERN1, HEY1, CUX1, APOE, SMAD3, EHF, FKBP5, CDKN1B, AGO2, ADM, PPIF, DSCAM, STK3, ASF1A, DPP4, E2F1, PILRA, C7, EGFL7, KCNJ2, EP400, GDF15, NOG, ELOVL3, CCN6, IFNGR1, CLDN6, PIK3CB, HIF1A, ALDH2, SFRP1, SIGLEC8, HAVCR1, SHC1, SETD2, MYO6, F7, ALOX12, AZGP1, MAD2L1, LIN28B, NKX2-1, GPD1, CAV1, SPINT1, BMAL1, TCF7L2, ZIC2, B9D1, DDIT3, ADGRE2, SEMA3F, HRG, MAP3K7, PTN, HNRNPA2B1, MYOD1, KIRREL1, LMNB1, NAMPT, ZNF768, IKZF3, MDM4, DCLK1, NR1H3, PLA2G5, PDCD10, CD44, STRN, ALCAM, ATF3, CBR1, CPXM1, USP38, VGLL3, UPF2, ITGB5, BARD1, FERMT2, FGFR3, EOGT, NGF, AEBP1, CYGB, TEAD4, PTEN, SETBP1, GNB1, PAK1, KMT2D, BDNF, AHCY, PAX7, EPHX2, CENPN, TDG, SRGN, TNFSF10, KLF3, RGS19, BCL2L1, NELFCD, IL10, HDAC6, F13B, DYSF, TAC1, NUPR1, DLGAP1, SNCA, NME3, CIRBP, PDX1, ANKH, TOPBP1, CHEK2, PKP2, IFNAR1, PBRM1, NFYB, SMAD7, CREBBP, PTP4A3, AQP4, KRT5, TRIM37, FOXQ1, LY6K, LRP5, ETS2, RND3, MEF2A, MELK, CD40LG, FMR1, FCGR2A, LATS1, UGT2B15, LSM1, PTBP3, CLDN4, PPP3CA, RSL1D1, CYBA, SRC, PAX3, FOS, CSHL1, NR2F2, CDON, GAB2, HHEX, PADI2, FUT8, SHOX2, PSMB8, TSC22D3, MFAP2, FOXA3, PCBP1, NLRP3, EPCAM, PFKFB3, PITX2, SMARCA4, ING2, LYPD6, ADRA2B, CD9, DLX6, ACKR3, CRBN, MAP2K1, BRCA2, GBP1, PTGER4, NINJ1, H2AZ1, MBD2, STRAP, C9orf72, EZH2, MLX, PTGIS, USP22, RB1CC1, CBFB, SUB1, MOG, SLC25A13, BCOR, HIPK1, LAMA4, MMP1, PTPRB, TGFB3, ARHGAP4, IL27, MAFA, CYB5R4, AKT3, RASSF8, DOT1L, CREB1, BMI1, RICTOR, CLEC11A, AKT1, SCGB3A2, CBX3, TRG, MIA, E2F4, RGS10, CDK5R1, EOMES, TCF7, ABCB4, HDAC8, TLN1, PLCD1, C1QTNF1, HOXA13, BCL6, SDC3, HOXD13, SOX2, TERT, HRAS, WTAP, FOXA2, TEAD2, NEU3, ECM1, ZMAT3, PRELP, LIMS1, SOX30, VAV3, PRKN, ETV1, RAC1, CD163, TFAP2C, EP300, PSMC3, STX12, IL25, MEOX2, HOXA11, PSMD10, ZBTB48, TGFB1, H2BC17, CXCR2, BRAF, CACNA1C, AREG, TNFSF12, KAT6A, KRAS, FSHR, NCAPD3, ESRRA, VCP, IDH2, HDAC5, CXCR4, DMD, DNM1, SRSF1, FBXW7, APBA3, C3, FBLN2, MYCL, SMARCA5, NKX3-2, TLR2, CASP1, ZIC5, ZBTB33, ADRB3, BMPR2, CLOCK, FGF9, DLX5, FFAR3, LCN2, ADA, KLF2, CD38, VIP, ATF4, LIN9, GON4L, PIP5K1A, NAE1, CTSS, PTH1R, CCND1, ZNF652, KLF16, MS4A1, ACSL4, EPHB1, NTRK1, GJA1, EIF3I, HOXA10, SYNJ1, SPINT2, RGMB, PARK7, VEGFA, ERF, F10, PGR, BRD7, CCN2, NEUROG1, CALCA, IL2, ELOVL5, NFE2L2, ADGRF5, TRRAP, TBX2, RAF1, PDLIM2, CCN4, STAR, MTUS1, HOXB5, VTN, KAT5, FGF10, BIRC5, MED1, IRF4, NR4A1, ZIC3, ANGPT1, FGF4, FLT3, RHBDD1, ABL2, SLC1A5, YAP1, RHO, CXCL12, JMJD1C, HOXB4, REN, BHLHA15, MSX1, NET1, IL5, LRP1, RPS14, BMP4, CD247, TGM2, DVL1, OMA1, UCHL1, NTN4, RARA, STK40, SERPINB7, CSNK2A1, AMER1, TLR9, INSR, DUSP1, SPRY2, ILF3, LAMC2, RALA, ERBB3, TET3, BMP1, MAPK3, ITGA1, ILKAP, EGR1, PNO1, SUFU, SERPINF1, PRDM1, PHF8, PRNP, SPDEF, ZNF254, SFTPD, ANXA7, SNAI2, EEF1D, DNMT3A, STEAP3, OSMR, HIF3A, HSP90AA1, CDK4, JUN, FUBP1, PCGF2, GSTO1, LTBP1, ACSL3, LATS2, UCP1, ITGA3, KDM3A, PAK2, PROX1, LGALS1, NKX2-5, BSG, BRAP, PLA2G6, SOX9, HOXB9, YWHAZ, XDH, ACOX1, PTPN6, TNK1, SCGB1A1, FOLR1, RUNX1, OGA, NR1I2, PIK3CA, ZEB1, PLK1, RGS2, P2RX4, EDA, AXIN1, DKK1, EHMT1, NBEAL2, GIP, SH3GL1, WBP2, S100A9, PCYT1A, PIK3R1, CNTF, PLAT, CTBP1, ST6GAL1, EGLN3, SFTPB, IL10RA, HOXD8, RNF111, YWHAB, PRKAA1, PPID, PURA, IRF3, RTN4, PIN1, RXFP2, MITF, CALR, SATB1, FZD4, APOL1, ADIPOQ, ZBTB17, RAD51, MAPT, KCNK2, STAT1, ENO1, GLIPR2, MGA, CTSB, KLF1, TGFB2, IGF1, CBX5, HNF1B, PRKCA, MADD, OTUB1, DLL4, CHEK1, HEXIM1, THRA, TCF20, RRAS2, LHX1, SOX4, DDB2, ANPEP, DLL3, APLNR, HMGA1, HSPB8, MET, MECP2, KMT2A, HDAC7, SMO, TFEB, NSRP1, ZNF503, CCL11, IL7R, HOXA2, SNX17, BCKDHA, GPER1, TUBB1, JUNB, MUC3A, AGRN, WNT3, SMC1A, SMARCA1, CDK6, PURB, NFATC1, RAG2, NCF1, RANBP3L, MLLT3, HOXD3, STAT4, IL4, SDCBP, RSPO3, EGFR, HEMK2, RPS25, AKAP12, RASSF6, IL36G, ZDHHC2, TCOF1, MAP3K12, FGFR1, KLF10, ANGPT2, TNFRSF8, ELK1, CKAP2L, NFKBIA, IFNA4, TIMP3, BMX, ETV4, HTATIP2, ILK, NOTCH3, WNT3A, TPH1, NIBAN2, CCDC80, FOXC2, ZBED1, S100A6, ZFPM1, OSM, AMBP, PTHLH, CSF3, CNBP, NPFF, GLI3, RHOA, EIF2B5, STK39, TRIM24, TFPI2, GBX2, SATB2, EDN3, TNFRSF1A, FGF8, SOD2, ZNF528, GRP, IL1B, UTRN, TEAD3, CNR2, HNF4A, BAALC, SIN3A, CDK19, MYBL2, STAT3, HMGA2, RAB27A, GLIS1, DCN, H2AX, TAFAZZIN, TXNIP, GAS2L3, LLGL2, SMAD2, PRKAA2, MIB1, PDGFRA, FOSB, EGF, HAND1, PNN, WDR48, TLR4, PRKCZ, EGR2, NPHS1, CKS2, E2F3, ZMIZ1, SFRP4, ATP6AP2, RPSA, PPARA, DYRK1A, YY1, SLC2A1, OGT, FGF7, PIAS2, RPS6KA5, NOTCH1, LRP6, POLR2M, PDGFC, LTB4R, PTGES, DRD2, BAHCC1, NKX6-1, MTTP, PPP1R14B, CSF2, E2F6, TOP2A, NEK2, ACE2, F2R, NT5E, CLEC4A, CCN1, PTP4A1, NEUROG2, KLK6, SND1, ZNF665, ZBTB20, NOS3, PRRX1, HPSE, DDX17, IFNG, JARID2, TCL1A, CLIC4, ST8SIA1, H2BC3, SGK1, CDH2, NANOG, CIP2A, RARB, CSF1, RLIM, USP11, OGG1, FSTL1, SF3B4, TP63, TLR3, SOX7, XIAP, LNX2, P2RY2, KLF5, DICER1, BLNK, DLL1, WNT2, FTO, TNFSF11, PRMT5, APP, TAF4, WDR73, SUZ12, TET2, ADORA2A, TNFRSF1B, ENTPD2, SKP2, FERMT3, ZBTB18, EDNRA, PGF, THOC1, ING1, FOSL1, SHH, ICAM1, PAX6, MAP3K5, JAG1, XRCC5, MMP2, JAK1, THY1, TWIST1, CXCL3, FGF3, RGS6, AHSG, DNMT1, ANGPTL3, KCNE3, HSPB1, RPL11, CHCHD2, RCAN1, RELA, ONECUT2, IFT88, BAP1, CTDSP1, FAF1, STK4, RASAL2, NPSR1, RPTOR, GPR174, HNF1A, IRX5, DES, MUC4, TCF7L1, FGFR4, NGEF, HMG20A, IGFBP5, TAF1, P2RY13, WNT7B, RXRB, HMMR, POR, CTR9, HBB, TRAF3IP2, CYP1B1, COLQ, DSCAML1, GBP2, MEST, SYK, CCNA2, ASXL2, LCK, TMEM231, YTHDF2, AP2A1, DDX19B, REST, PDE4A, RBL2, NOTCH2, ZNF43, STX18, ACTB, TRPM2, HJURP, MTOR, HSF1, NPPB, IL9R, CSF1R, THBD, MYLIP, RRP1B, DEF6, EWSR1, TAL1, TXNRD1, SPRY1, PTCH1, MAP3K8, S1PR3, COP1, SLC27A1, RBM20, TSC2, NCSTN, TRAF2, TTC5, BNIP3L, ADAM19, MTA1, STK11, RBL1, ATXN3, VIM, ZMYND8, SDC1, ID1, SERPINA6, MESP1, IGBP1, IRF5, TCF4, CELF2, NDRG1, FOSL2, CSF3R, REL, RPS15, DNAJB6, TP53BP2, AGT, LACTB, ATP7B, TFE3, ERG, SLC6A12, CTLA4, HFE, THBS4, TNC, CIB1, RFX3, SEMA7A, AGER, TBX3, WLS, HYAL1, ALKBH5, PACS1, ROCK1, NME1, IPMK, SOX18, ANGPTL2, IL17A, TTYH1, TGFB1I1, WWTR1, BPNT2, JMY, IL4R, PCM1, ETS1, ATM, MTO1, HOXC8, AIRE, MAP3K4, RBMS3, TMSB4X, LGALS3, NR1H2, TCF3, MAP2K7, ZNF423, HIC1, NUMB, SKIL, ZNF431, TRH, HTR1A, MAP3K1, HAS2, NFIX, H1-3, AMD1, TFDP1, PLSCR1, TRPV4, CLDN1, FOXF2, PTK2, ASPH, GDF2, CENPF, CXCR1, HOXA5, HR, ONECUT1, CD36, MEN1, HOXC9, ISG15, HGF, SOD1, ICMT, JUND, CBL, TMPO, GNA15, LILRB1, MAPK14, NRIP1, PPARD, SRF, NCOA5, S100B, LAMC1, TRIM28, UBD, RETNLB, CST5, SEMA3A, NSUN6, NCOA1, ABCD1, LAMA2, FAM3B, GATAD2B, KDM8, ISLR, LRP4, G0S2, ATP8A2, PLAG1, STING1, MAP2K2, USF1, CITED2, MGAT5, IHH, FEV, MAX, MYOCD, FKBP10, PKNOX1, GRIN1, LMCD1, H1-2, PRDX2, ZNF507, SPZ1, DLK2, MNT, CYP1A1, ASXL1, CBX7, CD14, WT1, IL3, PRKCB, NF1, TSC22D1, DMP1, TJP1, PLP1, CD24, CDKN1A, KDM1A, POU2F2, SAV1, THPO, NPR1, TBXA2R, FOXP3, EIF6, COL4A3, ZFHX3, SRSF2, GPNMB, HOXA9, CDK8, CLU, KLF11, PPARGC1B, ARHGAP31, LARP1, RBX1, ITK, MYH9, CLEC4G, EPO, USP37, CYP4F2, RABL6, CD3E, EIF4G1, SPI1, PIM2, CDCP1, ERP29, PDLIM1, TERF2IP, SPIB, APLN, BHLHE40, NRG1, FGF1, RCOR1, CARM1, ARHGDIA, NLGN1, PLAUR, MAGEA11, MED13L, IL11RA, TGFBR3, MAPK9, ERVW-1, IFITM1, PAK4, ZNF91, NCOA2, LOXL3, TRPS1, NFKB1, KAT2A, ARID3A, KAT2B, GFPT2, SLC22A5, NELFE, CLTC, PLCG2, FOXD1, BRD4, CDKN2A, HELLS, SLC12A2, UHRF2, PROKR1, NAGLU, FGF2, OVOL2, GTF2H4, PPP2CA, DKK4, CTCF, PARP1, IRS1, ATIC, EEF2K, NFIB, HOXD10, TRMT13, KDM5B, ANXA2, NRXN1, GRIN3A, IMMT, EIF4G2, CCDC12, HDAC9, GFAP, ADRA1B, CEACAM1, ETV5, SH3KBP1, ADORA2B, VCAN, FOXM1, HSPD1, RALY, ROR1, TNFRSF11B, NOS2, DIO3, GLI1, NRAS, TFF3, PDGFB, ADCYAP1, DNM2, TNFSF14, SKIC2, ABCB6, EDN1, SLC4A5, CDH4, FUS, LRPAP1, TSHZ3, MFAP5, BTG2, STAT6, IKBKG, FABP4, GRN, MYF6, H1-6, EZR, TMEM165, MED12, SMARCA2, INHBB, MIF, MTDH, ITGB1, PCYT2, FZD9, RC3H2, SERPINE1, STK16, SREBF2, HEY2, GNL2, GNAQ, GSE1, ATG5, ZNF217, IRF6, ADAMTS1, DNMT3B, TMEM208, RPL5, FBLN5, ITGB2, MYCN, MAPK8, ADRA1D, DAB2IP, LMO2, MYOC, SMARCD1, TGIF2, CYP7A1, IGF1R, ZFYVE9, IKZF2, PTGER2, KDM3B, DDX5, RAP1GDS1, ZNF85, NPPA, LMNA, TRAF3, PTGES3, SERPINH1, WNT4, NEDD9, RNF187, FA2H, TP53INP1, SIRT1, PIM1, MMP14, EIF4E, PRKAG3, RCE1, PTCH2, B4GALNT1, PALS1, DGCR8, GSN, CXCL2, EFEMP1, NOX5, HSD17B4, ANKS6, ZNF708, SPP1, OLR1, CLASP2, PKD1, NFYA, MAPKAPK2, DLC1, PLAU, MDM2, CLCN5, SALL4, NOTCH4, STAT5A, AURKA, CCR1, INSIG1, CDC73, THBS1, EGLN1, PLA2G2F, RTN2, ZBED6, GNA13, GPS2, QKI, ATN1, CLCA2, BGN, PPARG, ZC3H13, MEF2C, ATAD2, PKNOX2, ARRB2, TNFSF13, YTHDC1, PSME3, NKX3-1, CNR1, PTX3, CAT, NCOA3, RPS19, NR1H4, PDK1, GLI2, MUC1, GAST, RORC, NDRG2, UGT2B17, CHIT1, DMBT1, WNT7A, VDR, MAP3K14, FASN, TSLP, RBM10, AAMDC, S1PR2, ANTXR2, RPS6, BCL6B, CFTR, PLA2G4A, ARL4D, TIMP1, POU5F1, ZC3H12A, MAD2L2, SLC5A8, MBTD1, CLEC4E, CDH1, E2F8, CHRD, BRCA1, RALBP1, EMP2, SP3, PBLD, MRTFB, MXD1, HOXD12, TSPAN33, SOX3, ARID2, CASR, MLXIPL, PELP1, MDK, SSTR2, RACK1, FAS, HIRA, PRL, TOP2B, SORL1, TSC1, NR3C2, RAB11FIP1, CD209, HINT1, GATA2, E2F7, CHD4, PLPP3, CFB, STAT5B, KIT, NFKBIB, SLC13A1, STIM1, ALOX15, ADAMTS12, IL13, PARPBP, TNFAIP8, IGF2BP3, HLX, SFTPA1, ARID1A, BRMS1, SMAD1, PTAFR, BMPER, ADAM10, ZFP91, TBL1XR1, IFITM3, SVIL, SFTPC, BMP7, CCNA1, SFMBT1, MCAM, RAC2, ELAVL1, MBD1, MSTN, TNKS, PEX5, EXT1, TP73, RB1, PTPN11, VHL, NOX4, CHADL, TLCD3A, IGSF11, ENG, VEGFC, PLG, MASTL, NOD2, RETN, TFAM, HOXA4, ADAM17, PHF21A, DSP, ACSL5, EHD2, NMU, SP1, METTL1, CHI3L1, IL13RA2, ARF1
Column: media-1.xlsx-5-Upstream_Regulator

Genes (9): YAP1, TNF, CTNNB1, AGT, MYC, KRAS, ERBB2, TGFB1, TP53
Column: media-1.xlsx-5-TOP_UPSTREAM_REGULATORS

Genes (503): MAPK3, EOMES, HNRNPL, CEACAM1, PLA2G2D, MECP2, QKI, KLF5, FOXO4, NEUROG1, TNF, ALX4, LAMP2, CDR2, LDB1, IFNL1, ADAM10, IL36B, MYOCD, ZMPSTE24, TADA2B, CD86, FOXA1, RC3H1, LIPE, TCF12, IL1A, TIMP3, TPH1, PARP2, CREB1, B2M, NLRC5, RNF31, TRAF3, EMC2, MOGS, NRAS, ZNF710, CCR2, ELL2, SLC39A4, ZFY, CUX2, TLR7, GZMB, TMEM123, APP, ZNF281, PRKCD, CHUK, FOXA3, THRB, WBP11, LDLRAP1, NOS2, ABLIM2, CX3CL1, IL33, ADAM17, FN1, ESR2, CSF1, HLA-DQB1, LTBR, BTK, ZEB2, TBX21, AHR, SIRT1, PRAME, CCL2, PRKCB, CCL11, ABRA, DAPK1, FOXO1, TWIST1, STAT3, NT5E, FRS2, EMC6, GFRA1, PTEN, IL27, IFNG, TLN1, IL17A, CCRL2, IL15, NFATC1, RUNX2, MGP, GATA2, PTPN3, BMP4, HLF, TRB, LMO2, NRF1, SSBP2, SUFU, DNAH8, ELK1, CD48, NKX2-1, MBD3, CTSG, BTNL2, SLC9A6, ALG5, HDAC2, PSEN2, TNFSF11, IL21, SND1, TNFSF9, TGFBR1, MYF6, SMARCB1, FGF1, OLFM2, EIF2B5, IL4, MXD1, ID2, PPP3CA, LTA, TNFRSF1A, NODAL, EZH2, KCNIP3, FAS, RXRA, C5AR1, KLF2, SCGB1A1, IKZF2, IL18, GDF15, CD40LG, ARHGAP31, CALCA, MCF2, RUNX3, DNMT3B, C2, PARP9, BRAF, ETS2, CTLA4, DGCR8, GFI1, TCFL5, SNX17, MKNK1, NFKB2, MAPK1, PSMB11, ALG8, JAK2, RELB, TRIM24, AKAP13, IK, BCL6, GNA12, IGF1, PDCD1, ADAM12, JAG1, FGFR2, HMGA1, STAT2, TRAF3IP2, TCF4, DDOST, INSIG1, CEBPE, DSCAML1, IL6, FOXP3, ETS1, ETV5, BGLAP, SLC9A3, GPR87, BCOR, RPA1, ADRB2, HFE, ACTG1, GATA1, IL7R, BMP10, MAGEA11, ATF1, HNRNPK, HTT, COL5A1, SMC3, POU2AF1, ID3, CAMP, FERMT3, RUNX1, ALG10, TP53, CBFB, MYC, INHA, CYB5R4, PAX5, GATA3, IL3, SRFBP1, CIITA, CUL3, APOH, AHI1, SMAD3, SATB1, SSB, IL10RA, CLEC7A, CSF3, IL15RA, OSCAR, CCDC47, TNFRSF8, EIF2A, TLR9, NUMB, PPIF, TRAIP, LCK, SLC13A1, MOG, WDR83OS, NKX3-1, ILF3, SLAMF9, CSF2, NRP1, TLR8, IL5, OSMR, CEBPA, NAGLU, SNCA, IRS1, TFF3, JAK1, PDX1, ACKR2, TERT, NOTCH4, SOX17, LDLR, BSCL2, MAPT, LY75, HIF1A, IL10, PPP2CA, DYSF, CD2, TNFSF15, GATA4, TUBB1, CITED2, ID1, HAND2, MEF2C, NFKBIA, PTGER4, PIK3C3, STAT1, IL17RA, UBAP1, HOXA10, TNFRSF9, STAM, MTA3, MBP, BUD23, PRKCE, LPXN, USF2, CNOT7, IL2, GIPC1, EBI3, CTCF, MGAT4C, KLF3, BHLHE40, FKBP10, NME3, MED1, TOX, TNFSF13B, ARID5B, TMEM208, NR3C1, SP1, CNR2, AKNA, PURA, PTPRCAP, ZC3H12A, NREP, GRN, FHL2, IFNE, HEY2, FLII, ELF4, KLF11, SOX4, NOTCH3, CD44, SPIB, IFNW1, IRF7, ZBTB32, NFKB1, HRAS, GNAI2, SMARCC1, TP73, CD40, SOS1, IGL, BEX2, C1QTNF6, DICER1, CHMP4C, CTNNB1, NXF1, HRG, ZNF423, HNRNPLL, KDM1A, IL9R, SMARCA4, IRF8, GLI2, IRF1, AGT, C3, RELA, FCGR2A, LYN, VAMP3, MRTFA, ZIC3, OSM, PPARGC1A, CLDN4, IDO2, UBP1, ESR1, ALG6, SPI1, WNT3A, KISS1R, COP1, USF1, NKAP, NOTCH2, BNIP3L, NTN1, SRD5A1, TGFBR2, GCNT1, SEPTIN9, CYP1A2, IFNB1, UNC5B, NR1I2, IL13RA2, TYROBP, FOXF2, PDPK1, TNNI3, HLX, PPP3R1, IGF2BP1, RXRB, SOS2, AP2M1, SEMA4D, S1PR3, IL7, BIRC5, FLT3LG, SAFB, CDKN2A, SPRY4, SMARCA5, VEGFA, KRAS, RHO, STAT5B, EIF4EBP2, SNAI1, OGA, ZBTB16, HOXC8, STAT6, STK40, ABLIM1, CLEC2D, DUSP1, YWHAQ, TGFB1, HOXA9, RETNLB, IL1B, RNASE1, NPC1, PPARG, FOXO6, PLCG2, MS4A1, IKBKB, CAV1, MYH11, CD5, NEIL2, HOXA7, HEY1, DMD, IKZF1, NCAM1, PAX9, FOXO3, ELAVL1, TXN, CHL1, TSLP, IRF4, POU2F2, ARNT, FOXA2, CXCL8, DSCAM, IKBKG, NOD2, DNMT3A, ABLIM3, C5, ENTPD2, SOX11, RFX5, RPS19, ZBTB10, YY1, PRDM1, NR1H3, STAP2, C3AR1, TCF3, CRP, IL11RA, SMARCA2, KDM6B, TIMP1, ZDHHC7, HAVCR1, GPR68, TREM2, TBX5, IL13, PML, EBF1, CFB, NFAT5, BCL2L1, SOCS1, GNA13, ADAMTS12, SRGN, ANXA1, CYP1B1, ELOVL3, CXCR2, MSC, PTGIR, MGAT5, HDAC1, PTGS2, HOXB8, MEIS1, TGFB2, TCIRG1, POR, ZAP70, IFNK, IL4R, SELPLG, LILRB1
Column: media-1.xlsx-7-Upstream_Regulator

Genes (9): TNF, IL2, IL10, IL1B, IL4, TGFB1, IFNG, ID2, TCF3
Column: media-1.xlsx-7-TOP_UPSTREAM_REGULATORS

Genes (1339): EBF4, DLL1, USP49, LYN, MED12, MXI1, PLCL1, TAF6, CSF1, LIPE, IGF1R, NEDD4, DDIT4, NKX2-3, TLR2, ANGPT2, CHMP6, TGFA, IRF7, CERK, TEAD2, FREM2, POU4F1, ADAM10, KIF23, BSCL2, ORMDL3, NSMCE3, G0S2, SNRPA1, CXCL8, RRAS, CASR, FN1, GNL1, CD40, MSC, ADAM17, ATP2A2, PIWIL2, CXXC1, CRTC2, LTBP4, HSP90AA1, LMO2, AHCY, TNFRSF10A, NBR1, CSNK1D, FOXO4, EPHB4, SCD, USP8, ADCYAP1, FTO, CAMSAP1, AKR1C3, PRKCB, MEF2C, PIN1, PLK1, E2F1, SNCA, DDR1, DEGS1, ST8SIA1, AURKA, ILF3, HRAS, PER1, STAM2, GNA14, CDK9, CREBBP, HSPB7, SFRP1, ARID1A, BCAS3, PRDM16, BICC1, OSTF1, TRIM71, TNFRSF17, CTNNB1, EIF2AK2, SOX2, MAVS, TNF, SPIB, ZC3H8, FANCD2, RXRB, EPAS1, UBE2E1, CENPX, LATS1, RRAD, PACSIN2, ESR2, IFNL1, YY1, HOXB4, ACOX1, MYD88, CBX8, BRAP, RAC2, VTN, NUP62, SPRY2, CRYAB, MAFA, SETD2, ZMPSTE24, GNB2, IL5, TOR2A, TGFB2, DIO2, HNRNPK, IL21, GPC3, HDAC2, PPARA, CD200R1, ERRFI1, RARB, IBTK, CNOT3, MAPT, TP63, STAG1, ZNF395, MCAM, GPR15LG, CRY1, PGF, IL9R, TAFAZZIN, MAP2K2, KLHL21, TBX6, HNRNPD, RAG2, DSCAM, BCKDHA, PLA2G10, PSMB10, CELF1, INHA, NGF, FBXL12, STK11, NAA10, TOX, SMARCA4, HIF1A, GSTA1, GDF15, TGFBR1, MS4A1, FGFR3, MACROH2A1, PF4, RECK, RETNLB, ECD, CX3CL1, AZGP1, TFAP2C, GAK, FGF2, ATIC, WWOX, BARX2, FUT9, GNB1, TERF2IP, MYOZ2, KDM4C, FOXC1, ECSIT, CHEK2, CAMK4, PCLAF, NCOA5, DLX1, RPS7, STAG2, EIF4E2, USP22, VCP, PDCD4, EIF4G2, SYK, ARAP1, SYCP3, FNDC5, TNK1, IL10, ITGB2, CUL9, PPM1D, CCN1, IKBKG, EPCAM, DHRS7, NFAT5, SFTPA2, STEAP3, DST, NFIL3, TAB1, GRP, NOS2, PDPK1, COL18A1, CYP19A1, IFNG, SRCAP, HYAL1, BAG1, IGK, RGS9BP, FHOD1, PPP5C, CLU, TP73, AQP7, HNRNPU, SIVA1, ACVR1, ZNF217, VDR, PBX1, MAZ, INSIG1, HTT, COL4A1, ABL1, TLR3, AR, STAU1, RGS3, VIP, VEGFB, PAGR1, FLT3, PSMG1, UBAP1, RBM47, PIK3CA, DYSF, SIN3B, MTA2, CNOT9, SREBF2, EXOC3L1, PIM3, SCAP, KLF10, MMP9, TELO2, EPHA8, ACVR2B, ACVR1C, CSNK2A1, BMPR1B, SDC4, TREX1, AURKB, STAT3, FOXM1, QKI, GPR183, IL15, TREM1, SLC27A6, IL2, MAPKAPK3, YARS1, FGF7, CYB5R4, MRE11, IGF2BP1, OR51E1, ELF4, MMP2, GPS2, SBDS, CPA1, RPL15, IRX5, ZMYND8, BMP6, HGS, KIF3A, CD44, EFNB1, SRSF10, BUB3, SERPINA3, FKBP1B, RASSF1, SRGAP1, DDB1, DMD, SGF29, EPSTI1, GATA2, HOXB13, PHB1, YY2, PIM1, PTGER4, ACKR2, NCAPD3, STRAP, SFRP4, CGAS, ATP2A1, EIF2B5, EGF, PTP4A3, MMP1, HSF2, CHRNA3, ARHGAP1, FKBPL, BMAL1, NCOA2, TRAF3IP2, CSF3R, DNASE1L3, BAP1, NOX4, RBMS1, LTBP1, PTPN13, RNF144B, EGFR, SMAD7, MAP2K7, AQP1, TARBP2, EPHA2, FGFR1, SH3KBP1, RC3H1, AQP11, CFLAR, TJP2, MYB, NGEF, AHR, TBC1D16, AKR1B1, NRP1, ZNF366, SMC1A, EGR3, ATAD2, ACKR3, POR, LDB1, MAP2K4, TFAP4, BPTF, KRIT1, CREM, GAST, ONECUT2, CYP2J2, ERFE, HDAC3, POLG2, MET, TPPP2, NFE2L2, CCNI, IPO9, DDX24, PLCG2, PDHA1, SETBP1, LIN28B, FOXL2, WTIP, NFE2L3, KLF5, NR1I3, DNMT3B, IRS1, DCLK1, POLDIP2, AMD1, STAT6, HPGD, H1-6, MSTN, SMAD3, PRPF19, TCEAL7, IFNB1, XBP1, PRMT7, CEBPB, LDLR, PIK3CD, PTPMT1, MUC4, TWIST1, MBD3, CCL2, PTPRG, REG4, IL7R, BCOR, ESRRG, CD4, TRPM8, GADD45A, TRIM54, STXBP3, BMPR1A, DHX8, PKD1, CTH, LILRB1, HAVCR1, ING1, RBCK1, TFAP2A, PTPN3, CABLES1, IGFBP5, DPY30, METTL5, TOPBP1, APEX1, GSK3B, SNRK, HAND2, SPDEF, MAEL, PRDM5, PTCH1, WDR13, NELFB, PLAUR, RNPS1, PSMC1, ETV3, FUBP3, PAK1, SH2B1, ZNF148, TET1, SELPLG, HDAC1, UCP1, TNFRSF11A, SGPP2, RIPK2, GIMAP1-GIMAP5, IFNAR1, TUG1, LRAT, GATA6, SAP30, TTN, WWTR1, SMAD4, ING5, MAP2K5, ORAI1, KCNJ2, FOS, MED26, BHLHE41, TANK, TNFSF13B, S100A8, APOE, PAX5, SFRP2, GMNN, SCARB1, MTA1, TCF7L2, FOXP1, NEU2, LIN28A, MARCHF4, HJURP, ASXL1, PTGS2, ETV6, MARCHF9, FCHSD2, PPRC1, IFNLR1, IGF2, ACTR2, ARMC10, FUS, SRI, CDX2, HMGA1, RACK1, HFE, SGPL1, NTN1, PLAGL1, NUDT2, ERBB2, MAP2K1, TEK, BCL2L12, TBX5, LIF, NANOG, TNC, STAP2, SLC5A5, JMJD1C, KLF4, KLF2, CDK8, FXYD1, NTSR2, HSD11B1, EBF1, GPER1, PRMT5, USP7, MICU1, CSNK1A1, BATF, RPL22, CCND1, CGGBP1, MAGEA4, MEIS2, YBX1, RBBP7, COP1, GATA3, EID2, PAX4, TTC5, TNS4, NR3C2, ADAP1, TYMS, STING1, TEAD1, CRBN, IL17A, FGF8, SNAI2, KCTD10, TOB1, ALB, NFYA, CALR, ZBTB14, BCL3, ALKBH5, RNASEH2A, TCF7, RHOBTB2, SCML2, RAC1, CBX3, RBM25, OXT, TCF12, MEF2A, KDELR1, IRAK4, BHLHE40, TRIM31, CUL3, BNIP3L, HSP90AB1, PPP1R1B, RELB, NCEH1, ZGPAT, REG3G, KCNE3, IRF5, HOXA5, KMT2D, ACP1, CALCA, CXCR4, WNT3A, CDKN2A, PNN, ELANE, RALA, TERF1, ARHGAP29, DLX2, PTEN, CDK2AP1, PGR, DNMT3A, ATF6B, HGF, RBM20, SMAP2, DAB2IP, S100B, AREG, ZBP1, NOTCH1, NFIB, ANTXR1, TSC2, INHBA, BLM, REL, NDN, JAK2, ASNS, EPHX2, KLF1, HSPA5, AIP, GCG, TIMELESS, RHOA, TICAM1, EIF2AK1, GPAT4, GTF2I, LRP5, MTM1, RPL11, HNF4A, JAG1, ITK, WNT7B, CDKN1B, CARM1, IRF9, H1-2, TCF4, PTTG1, PRMT1, ATF2, PPP3CB, TGFB1, IGF1, TRERF1, PHF19, UIMC1, UBA1, POU2AF1, NR4A1, MYOCD, TLE4, CCAR1, HDAC5, TNFSF11, MEIS1, GPR174, NOSIP, SFTPA1, PRKN, KAT6A, HOXA11, DDX17, IRF2BP2, FGF4, RHOC, IFNA2, CCK, SERPINE1, FMO3, TRIM63, TRIM37, HOXA10, ARRB1, CASQ1, RB1CC1, TRAPPC1, ITGB1BP1, BDNF, ZNF276, SMARCA5, ZBTB8A, MGAT5, TRIM28, CREB1, SSRP1, BACH2, ZFYVE16, ANKRD1, CD28, CCT5, ARRB2, NQO1, ACTL6A, KAT2A, AGPS, COPS6, ATN1, PIAS1, WNT3, PLK3, NFATC1, HDAC8, S100A9, ADCY6, WNT1, ASPH, NAE1, CD86, RELA, APP, EIF4E, STAT4, RORC, HDAC4, MRTFB, ELL, PDGFB, HTATIP2, TRRAP, NOX1, ATP2B2, LATS2, PRKDC, MAPK1, RB1, SP1, INS, PADI4, TPH1, STIM1, EGR1, CST5, NCOR1, SSTR2, ERVW-1, BMP7, RXRA, STAM, DUOX2, TNFSF13, PLCL2, PCBP2, FKBP5, IRF1, RBM8A, CEBPA, F2, EED, PCBP4, CMYA5, WNT5A, PLAU, DEK, TLR4, POU5F1, TASP1, RFX3, HNRNPA1, PFKFB2, ERC1, FREM1, TERT, AGR2, ADGRE2, ETV5, C1orf35, RYR3, IL27, SRC, EPO, IPO5, PRSS1, FAM168A, SMARCA1, MAP2K6, STAT5B, RIF1, SEMA3D, ACTN4, NONO, CRTC3, POU2F2, SUPT20H, NEK4, NUP155, ETS1, CHD1, ZBTB33, PSEN2, CDT1, LGR6, NR3C1, HUWE1, TMOD1, RNF34, FBXL16, U2AF2, MYF6, IKBKB, USP19, MAP3K1, FOXO1, PDZD2, LRRFIP1, TLR7, FBXO31, MAP3K7, NOP2, CRTAP, DKK1, SYF2, PRKCA, RPS14, MELK, THRA, HIF3A, PARP9, CD22, SMAD2, PURB, SIM1, PURA, TCF3, EZH2, MSI2, PDE3A, BMP4, SP4, HNRNPH3, AKT3, MKNK1, TET3, ING3, ZC3H12A, ATF6, MDM2, TNFRSF18, SRF, SMO, OMG, RNF20, CASQ2, DHX36, MYO6, FAR1, APC, IKZF3, IL6, GSK3A, KPNB1, RARA, TEAD4, DSTYK, H4C2, ADORA2A, EIF2AK4, HNF1A, SERPINF1, PTH, SIX1, NEDD9, RPL23A, RET, APOC1, RIN3, GATA1, PDE5A, FAM3B, SP3, ZBTB49, PGAM1, MYOC, IL1A, MUC1, TGFB3, CDC45, COPS5, PTPA, ARNT2, IL7, WDR82, RNF40, ELK1, RGS2, ACADS, MYC, IL3, YAP1, PEX2, GDF2, TBK1, PRKAA2, DSCAML1, ATM, VPS25, CLOCK, DCAF1, RPA2, NFATC2, KL, DUSP1, GNL2, FOXA1, H1-3, MEN1, IRF4, GMNC, ZBTB18, IFNL4, CLPTM1L, CYCS, TET2, STAMBP, APOA1, PBX3, FOXO3, ILK, RFFL, TMPRSS6, CSF2, AAMDC, PRKCQ, RPRD1B, FNDC3B, SMURF2, USP28, ASS1, NUCLEOLIN, EDN1, POLR2M, RPL37, SP2, ING4, SOX6, SMAD1, CD38, CDC37, TBX1, MNT, FBLIM1, ZNF346, SLC15A4, NUMB, MAP2K3, BCL2, CSF3, WASHC1, LMTK3, CCDC88C, STYX, SENP3, EZR, THBS4, GNA15, TNFSF12, SLC5A8, NEUROG3, IGFBP7, PRDM2, FOXO6, KHDRBS2, CISH, ID2, ID3, CHD4, MED1, SDF4, RAF1, ARSB, MAPKAPK2, RUNX2, TBX2, ACVRL1, LEF1, CTTN, MTTP, DDX25, PAF1, CHADL, NCAM1, ZBTB5, IL24, CHEK1, NFKBIA, MYOG, STAT1, FGF19, CERS2, KIT, IFI16, MAPK3, DNASE2, AVP, APBB1, DDIT3, IFIH1, ILKAP, ELOA, TEAD3, FGF21, KRAS, PXDN, PRKAG3, STAT2, ARNT, YTHDC2, STAT5A, SOD2, ANGPT1, ELAVL1, NKX2-5, NAB2, KLF7, PRAME, FOXP3, MYRF, HLX, GSTO1, FGFR4, TFRC, SEL1L, IL22, POSTN, CSF2RB, BCL11B, KAT5, ATF3, SREBF1, BMP2, BAG3, TIMP1, UGCG, PPP2CA, CXXC4, TGM2, ELL2, JAM3, RFX7, GNAQ, NKX2-1, PGAM2, RASSF5, MACROD1, KLF17, MED13, IL1B, GALR2, SHC1, GPR151, TNFRSF8, ZFP36, INSR, KAT2B, ADRA1B, RIGI, SOD1, PRL, PRCP, FBXO45, TTC7A, FICD, PPIP5K1, CELA1, DGAT1, PNPT1, DDB2, PAK2, DOK2, SAP18, E2F5, PRDM1, IER3IP1, PTPN11, JADE1, RHOB, UACA, ID1, NOD2, SOCS6, PDX1, CXCL12, ATF4, PTHLH, CRY2, IRF3, LZTS2, ZNF451, TRIB3, AHNAK, SOCS3, FBXW7, LEPR, TNNI1, PRKCE, PDGFRA, ERN1, RNF5, YEATS4, FAS, TP53, CDK19, ADRB1, NFKB1, CIP2A, EGR2, RNASEH2B, LDLRAP1, HES6, TNFRSF13B, EDEM1, TSPYL2, THPO, AMER1, CBFB, BRCA1, ELAC2, GLI2, BTK, KLKB1, RUNX1, PMEPA1, PML, POLDIP3, NEK2, AGT, EDA, RND2, PRKAA1, RAMAC, CUX2, PRKACA, IL33, HIVEP2, GAB3, OLA1, SURF4, CDCA3, MLX, PPARGC1A, FGF1, KMT2A, FBXW2, BEST4, PRKACB, PSEN1, TFCP2L1, CHUK, DRC2, TAL1, LEP, CDKN1A, IRF8, RAB27B, NTRK2, PPP3R1, NCR2, SLC13A1, SHH, PDCD10, HASPIN, ANLN, NSA2, MAP1S, SPAG9, AIRE, REG1A, PER2, PEBP4, IL4, NR5A2, NECTIN3, PKM, CCN4, DUSP11, PSMB11, HAT1, ZNF300, BMP15, UBE2I, CASP3, OSM, EP300, USP4, SPACA6, CTDSPL2, NRG1, DACH1, NUPR1, C5, HBP1, PPP1R1A, PNPLA8, TRAPPC9, SP100, NRIP1, WT1, SOAT1, GLI1, SKIC2, N4BP2L2, PACS2, XPO7, PDIA6, BLNK, RNF126, PPP2R3A, PRNP, NCOA1, IRGM, ZNF382, GLIPR1, CIAPIN1, AP2A2, CAVIN1, CD3E, HMG20A, KITLG, CCBE1, SATB1, MTOR, MYL2, BRD2, GREM1, MAX, GNAS, CNOT1, HSF1, CGA, RRM2, PREX1, PLSCR1, CD36, AKIP1, IPMK, SOX9, PCGF2, ALKBH3, GFI1B, BRAF, TLR9, RARG, MAP3K14, EMD, GLI3, KLF6, CD40LG, HSD11B2, ZBTB7B, CPEB3, GADD45B, KDM5A, CREB3, RPS25, MED15, MRTFA, TRAF4, DDX28, JUN, RPS20, UCHL1, ZBTB7C, CTLA4, ATG3, NF2, PLA2G6, ADRM1, SIRT1, TAF4, DCN, NDRG1, TBP, EXT1, MCM8, THRB, CBX2, USF2, POLR2A, PPARGC1B, TRIM25, CBLB, TOR1A, TNFSF10, ZBTB16, ALOX5, SKI, EIF2AK3, TGFB1I1, EEF2K, ESR1, RPL21, SALL2, RNF187, AKT1, PPARG, IKZF1, COL10A1, HUNK, SNAI1, NUMBL, BMP10, ACER3, RASSF7, KDM3A, KDM1A, CTSG, WNT10B, MYOD1, ESRRA, GFI1, BCL6, ZBTB10, MAPK7, TG, VCAN, GATA4, NCOR2, IKBKE, CREBZF, NIBAN2, USP42, IFITM3, MYCN, SPI1, TIFA, LMNA
Column: media-2.xlsx-7-Upstream_Regulator

Paper: PMC10793420
